Paper: PMC2778645
Gene lists read by software from the paper's tables and supplementary files (Rummagene). Names were converted to human gene symbols, whatever the organism studied; row order is not kept.

Column: 1755-8417-2-7.nxml--Responsible_gene_locus
Caption: found evidence that some mutations do, indeed, significantly affect one or more miRNAs (Table **1**)  Example of LARGE mutations, responsible for human genetic diseases, encompassing microRNA (miRNA) lociCHMCLCN5COL17A1DMDF8H19PANK2PKD1SLC25A15Chromosome 21 trisomy7q11.23 deletion22q11.2 deletion
Genes (8): CHM, CLCN5, COL17A1, DMD, F8, PANK2, PKD1, SLC25A15
